Gene lists read by software from the paper's tables and supplementary files (Rummagene). Names were converted to human gene symbols, whatever the organism studied; row order is not kept.

Genes (5): PLK1, MKNK2, MKNK1, CHEK1, CHEK2
Column: bt-33-3-458.nxml-Table_1-Assay_target

Genes (25): MAP3K6, BRSK1, BRSK2, BMPR1B, BRAF, CAMK2B, CAMK1, AXL, BMX, CAMK1D, BMPR2, AURKA, AURKC, BTK, CAMK2D, NUAK1, AURKB, BMP2K, PTK6, BLK, MAP3K5, CAMK1G, CAMK2A, BUB1, BMPR1A
Column: bt-33-3-458-supple.pdf-2-ANKK1

Genes (24): CAMKK2, CAMKK1, CDK13, CDKL2, CDKL1, CDK8, CDK4, CLK2, CDK2, CIT, CDK7, CDK9, CAMK4, CHEK2, CHEK1, CDK11B, CDK5, CDK3, CLK1, CLK3, CDK11A, CDKL5, CASK, CDKL3
Column: bt-33-3-458-supple.pdf-3-CAMK2G

Genes (25): DMPK, MATK, CSNK1A1L, DDR1, STK17B, DDR2, CSNK1D, DYRK1A, DCLK1, CDC42BPG, CSNK1G3, CSNK1A1, CSF1R, DAPK3, STK17A, CSNK1G2, CSNK1E, DCLK2, CSNK2A1, CSNK1G1, CSK, CSNK2A2, DCLK3, DAPK1, DAPK2
Column: bt-33-3-458-supple.pdf-4-CLK4

Genes (16): EGFR, EPHA2, EPHB2, EPHA5, DYRK2, EPHB1, EPHA8, EIF2AK1, EPHA4, EPHB6, EPHB3, EPHA1, EPHA6, EPHA3, EPHA7, EPHB4
Column: bt-33-3-458-supple.pdf-5-DYRK1B

Genes (17): MAPK3, ERBB3, FES, MAPK15, FGR, FLT3, FGFR4, MAPK7, FGFR2, ERBB4, FER, FGFR1, ERN1, FLT1, MAPK1, PTK2, FGFR3
Column: bt-33-3-458-supple.pdf-6-ERBB2

Genes (24): GSK3A, GRK1, CHUK, HUNK, HIPK1, HIPK2, IKBKB, HCK, CILK1, HIPK4, FLT4, FRK, GAK, HIPK3, HASPIN, IKBKE, GRK3, IGF1R, MAP4K1, GRK2, GRK4, FYN, GSK3B, GRK7
Column: bt-33-3-458-supple.pdf-7-FLT3_N841I

Genes (15): MAPK10, LCK, IRAK3, STK11, LATS1, INSRR, ITK, IRAK4, KIT, IRAK1, LATS2, LIMK1, LIMK2, MAPK8, MAPK9
Column: bt-33-3-458-supple.pdf-8-INSR

Genes (26): MAP3K1, MAP3K13, MAP4K4, MARK3, MARK4, MAPKAPK5, LYN, MAP2K4, MARK2, LRRK2, MAPKAPK2, MAP2K2, MAP3K15, MAP4K3, MAP3K4, MAP2K3, MAK, MAP2K5, MAP4K5, LTK, MAST1, MAP3K3, MAP2K1, MAP4K2, MAP3K2, MARK1
Column: bt-33-3-458-supple.pdf-9-LOK

Genes (24): MYLK2, CDC42BPA, MINK1, MTOR, MAP3K9, MKNK1, MAP3K10, MKNK2, MYLK4, MYO3B, MERTK, MST1R, MUSK, MYO3A, MYLK, MET, STK3, CDC42BPB, MAP3K11, STK26, STK24, MELK, MAP2K7, MST1
Column: bt-33-3-458-supple.pdf-10-MEK6

Genes (22): CDK16, PAK6, NEK4, NEK6, NEK2, PAK2, PAK4, NEK10, STK38L, PAK5, NEK9, NEK1, NEK7, PAK3, OSR1, NEK11, NEK3, PAK1, NEK5, CDK17, NLK, NIM1K
Column: bt-33-3-458-supple.pdf-11-NDR1

Genes (16): PHKG2, PIK3C2G, CDK14, PIM1, PHKG1, PDPK1, PIKFYVE, PDGFRB, CDK15, PIK3CG, PIK3C2B, PDGFRA, PIK3CA, PIK3CB, PIK3CD, PI4KB
Column: bt-33-3-458-supple.pdf-12-PCTK3

Genes (23): PRKG2, PLK1, EIF2AK2, PRKCH, PIP4K2B, PKMYT1, PIP4K2C, PRKX, PRKD2, PLK3, PRKD3, PRKD1, PKN1, PRKCQ, PRKG1, PIP5K1A, PRKCD, PRKCE, PIP5K1C, PLK2, PLK4, PRKCI, PIM3
Column: bt-33-3-458-supple.pdf-13-PIM2

Genes (14): RIPK2, RET, RIOK1, ROCK2, ROCK1, ROS1, RAF1, PTK2B, RIPK4, DSTYK, RIPK1, RIOK2, RIOK3, SIK3
Column: bt-33-3-458-supple.pdf-14-PRP4

Genes (23): STK33, SRPK2, SGK1, SIK2, TAOK2, SNRK, SRPK3, SRPK1, RPS6KB1, SGK3, STK36, TAOK3, SGK2, SRC, SLK, STK35, STK39, SRMS, NUAK2, SBK1, SYK, STK16, TAOK1
Column: bt-33-3-458-supple.pdf-15-RSK4_Kin_Dom_1-N-terminal

Genes (24): TLK2, TEK, TRPM6, TSSK3, ULK2, TNNI3K, TYRO3, TEC, TXK, TGFBR2, TLK1, NTRK3, TSSK1B, TNK2, TESK1, TIE1, NTRK2, NTRK1, KDR, ULK3, TGFBR1, TNK1, TNIK, ULK1
Column: bt-33-3-458-supple.pdf-16-TBK1

Genes (14): STK32A, ZAP70, STK32B, STK25, MAP3K20, WEE1, MAP3K19, VRK2, WEE2, WNK3, WNK2, STK32C, WNK4, WNK1
Column: bt-33-3-458-supple.pdf-17-VPS34

Genes (5): AKT2, AKT3, TNK2, AKT1, ABL1
Column: bt-33-3-458-supple.pdf-18-ART-446_1μM

Genes (12): CLK1, DCLK1, DAPK2, CSK, CLK2, CLK4, CSNK1G2, CLK3, DDR2, DDR1, DCLK2, DAPK1
Column: bt-33-3-458-supple.pdf-22-CK1a1

Genes (18): EGFR, EPHB1, EPHA8, EPHA2, EPHA4, CDC42BPG, EPHA3, DYRK2, EPHA5, DYRK1B, DYRK4, EPHA1, EPHB2, EPHA7, DYRK3, EPHB3, EPHA6, EPHB4
Column: bt-33-3-458-supple.pdf-23-DMPK

Genes (13): GRK3, GRK1, HIPK4, HIPK2, HCK, GRK7, GRK4, IGF1R, GRK5, GRK6, HIPK3, GRK2, HIPK1
Column: bt-33-3-458-supple.pdf-25-GLK_MAP4K3

Genes (17): IRAK4, JAK3, LATS1, KSR2, KSR1, JAK1, IRAK2, MAPK8, ITK, MAPK9, IRAK1, LIMK1, MAPK10, LIMK2, LCK, JAK2, LATS2
Column: bt-33-3-458-supple.pdf-26-IR

Genes (17): MAP3K3, MARK4, MARK1, MAP2K5, MASTL, MAP2K1, LRRK2, MAPKAPK3, MAST3, MAP2K2, MAP2K3, MAP3K2, MAP3K1, MAK, LYN, MAPKAPK2, MARK3
Column: bt-33-3-458-supple.pdf-27-LKB1

Genes (15): NEK9, NEK7, NEK5, NEK11, MYO3A, NEK3, MYLK3, NIM1K, MYLK4, MUSK, NEK1, NLK, NEK2, NEK4, NEK6
Column: bt-33-3-458-supple.pdf-29-MST4

Genes (18): ROCK1, SGK2, RPS6KA3, RIPK2, SIK1, RIPK4, SBK1, RPS6KA2, SIK2, RPS6KA6, RAF1, ROCK2, RET, DSTYK, PTK2B, SGK1, SIK3, RPS6KA1
Column: bt-33-3-458-supple.pdf-32-PRKX

Genes (17): NTRK2, TYK2, ULK1, TTBK1, TTBK2, TNIK, TEC, TESK1, NTRK3, TESK2, TLK2, TXK, TGFBR2, TSSK2, TNK1, TLK1, NTRK1
Column: bt-33-3-458-supple.pdf-34-TBK1

Genes (8): VRK1, ULK3, ZAP70, WNK1, WNK2, WNK3, WEE1, VRK2
Column: bt-33-3-458-supple.pdf-35-ULK2

Paper: PMC12059358
